Source: Rummagene, which extracts columns of genes from supplementary tables. Genes are given as human symbols even where the study used another organism, and not in the table's order.

Genes (10): FZD6, FZD8, FZD1, FZD10, FZD7, FZD4, FZD3, FZD2, FZD5, FZD9
Column: v1.xml-Table_3-FZD_Subtypes

Paper: PMC13800016
